Paper: PMC7352818
Source: Rummagene, which extracts columns of genes from supplementary tables. Genes are given as human symbols even where the study used another organism, and not in the table's order.

Column: cancers-12-01595.nxml--E3_Ligase
Caption: we will describe the impact of the most relevant E3s (Table 1) and DUBs (**Table 2**)  Deregulation of the DUBs in SCCsUSP22USP48BRCC36 (BRCA1or BRISC complex)USP28USP9xOTUD3USP7
Genes (9): CDC20, CUL3, FBXW7, KEAP1, MDM2, SKP2, TRIM32, UBE3A, WWP1

Column: cancers-12-01595.nxml--DUB
Caption: we will describe the impact of the most relevant E3s (Table 1) and DUBs (**Table 2**)  Deregulation of the DUBs in SCCsUSP22USP48BRCC36 (BRCA1or BRISC complex)USP28USP9xOTUD3USP7
Genes (5): OTUD3, USP22, USP28, USP48, USP7
